Paper: PMC9734750
Source: Rummagene, which extracts columns of genes from supplementary tables. Genes are given as human symbols even where the study used another organism, and not in the table's order.

Column: 41598_2022_25745_MOESM2_ESM.docx-0-Gene
Caption: analysis. A total of 210 genes were identified through univariate Cox regression analysis (Table **S1**)  Supplementary Table S1
Genes (195): FCER1A ASF1B COL4A4 SPATA18 SPC25 ADGRF5 VWA2 CFTR PIGR C16orf89 CLUL1 CD1E NKX2-1 NR0B2 B3GALT2 OGN PLIN5 PLD4 HSD17B6 CYP4X1 FYB2 CD302 ALOX15B SULT1C2 PRMT8 ACSS1 ABCA3 CD1B CDKL2 KLHDC7A ADGRD1 PARM1 LMO3 SLC15A2 CD207 RHEX CIMAP3 BTNL9 ENTREP1 ATP13A4 ABI3BP ABAT E2F7 HSD17B13 CFAP95 HPGDS CA3 ADHFE1 PCLAF SLC26A5 FAM184A NFIX ECRG4 HLA-DQB2 CTSH VWA3A IRX2 MYBPHL ELAPOR1 PRICKLE4 BTG2 RIC3 SLC5A2 ADRB1 CLEC3B SFTPD SPMIP8 RNASE1 KLF15 HOPX SLC34A2 PLA2G12B CYP4B1 TMEM125 SLC16A11 B3GAT1 CACNA1D C4BPA CLEC4F SCUBE2 ACOXL C6 CHIA UNC13B FXYD1 PNPLA7 FCGBP PNMA2 GINS2 VIPR1 ELF5 PLA2G3 FOLR1 SLC47A1 UBE2T NR3C2 DNASE1L3 HLF ATP8A1 ABCC6 DNAH6 PTCHD4 C9orf152 DNALI1 DLEC1 BAAT PGM5 EDA2R CRYM EFCC1 TDRD10 LRRC36 COL4A3 TMPRSS2 ZNF750 SLC1A7 SNX30 TMEM130 GGTLC1 SUSD2 MYOZ1 CGNL1 SFTPB RCAN2 B3GNT8 GNMT PTGDS PRR15L SCNN1B FAM149A CFAP90 SEC14L3 IGSF9B PHYHD1 PHACTR1 ADAMTS8 NEXMIF AMY2B CFAP65 PLA2G4F CKS2 GLS2 GAS2L2 ST3GAL5 DNAJB13 DAAM2 NDNF KCNJ11 TMEM163 CYP4Z1 ITGA9 KLK11 PRDM16 ESYT3 MS4A15 ACSM5 IGFALS STK33 EFCAB6 ADGRV1 GFRA1 SLC14A1 NWD1 PCP4L1 CX3CR1 CD1C TPPP SYNE1 IRX5 SCGB3A1 SNTN CD40LG C11orf16 CXCL17 CPAMD8 HABP2 ORC6 BMP3 CACNA2D2 TMEM132D CA10 RHCG CAPN3 CLIC6 VSIG2 GLB1L3 P2RY12 SELENBP1 AQP3 MS4A8 DAPK2 CD1A NAPSA SCNN1G PCDH20

Column: 41598_2022_Article_25745.nxml--mRNA
Caption: miRNAs (Fig. 6K) and positively related to the candidate target DEGs were selected (Table **2**)  The correlation coefficient of lncRNA-microRNA and lncRNA-mRNA in TCGA-LUADATP1A2PCSK2FREM2ALPLCEBPA
Genes (5): ATP1A2 FREM2 PCSK2 CEBPA ALPL
